Gene lists read by software from the paper's tables and supplementary files (Rummagene). Names were converted to human gene symbols, whatever the organism studied; row order is not kept.

Genes (14): ATM BAX BBC3 BCL2 CCNG1 CDKN1A DDB2 FDXR GADD45A MDM2 PCNA SESN1 XPC ZMAT3
Column: fonc-09-00987.nxml--Gene_symbol
Caption: and moderately significant associations between gene expression and clinical radiation toxicity are shown in **Table 3**  DDR genes associated with clinical variables of radiation toxicityFDXRSESN1XPCZMAT3ATMBCL2/BAXCDKN1A

Genes (6): ATM CDKN1A FDXR SESN1 XPC ZMAT3
Column: fonc-09-00987.nxml--Gene

Paper: PMC6779824
